Paper: PMC4393018
Source: Rummagene, which extracts columns of genes from supplementary tables. Genes are given as human symbols even where the study used another organism, and not in the table's order.

Column: pone.0124241.s001.xlsx-S1B-Healthy_donor_No
Caption: bone marrow mononuclear cells from 132 newly diagnosed AML patients and 15 healthy donors (**S1 Dataset**)  Individual information of patients and healthy donors.Individual clinical characteristics and c-kit mRNA expression levels of 132 newly diagnosed AML patients (A) and 15 healthy donors (B).(XLSX)  Click here for additional data file
Genes (9): HDAC10, HDAC11, HDAC2, HDAC3, HDAC4, HDAC5, HDAC6, HDAC8, HDAC9
